Gene lists read by software from the paper's tables and supplementary files (Rummagene). Names were converted to human gene symbols, whatever the organism studied; row order is not kept.

Genes (50): PENK, CRTAC1, CFB, RBP4, CHGA, DKK3, ITIH4, CLU, SPARC, C1QC, SERPING1, AZGP1, APLP1, SPARCL1, ENPP2, C7, PLTP, NPTXR, PKM, ORM2, SCG3, VGF, IGFBP7, C1R, NELL2, SOD3, FN1, APP, EFEMP1, B4GAT1, AGT, CHL1, CNTN1, OGN, NRCAM, CST3, IGFBP6, CP, ORM1, NCAM1, CPE, CLSTN1, IGFBP2, LGALS3BP, KLK6, CHGB, TTR, SERPINA1, C1S, PCOLCE
Column: br-11-02-0070.nxml--Gene_name
Caption: change and P<0.05 between the two groups were selected for further analysis (Fig. 1A; **Table I**)  Differential proteins identified by label-free LC-MS/MS ordered by log2FCENPP2IGFBP7SOD3CLSTN1SPARCC7PENKC1RLGALS3BPSCG3C1QCPKMCPECFBSERPING1C1SIGFBP2CST3CPFN1CHGBNRCAMPCOLCECNTN1TTRNELL2ORM2ORM1CLUNPTXRAPLP1EFEMP1CHGAOGNAPPVGFPLTPITIH4KLK6IGHG1IGFBP6CHL1AGTIGHG3CRTAC1RBP4SERPINA1B4GAT1AZGP1SPARCL1NCAM1DKK3IGKC

Paper: PMC6610216
